Paper: PMC6880882
Source: Rummagene, which extracts columns of genes from supplementary tables. Genes are given as human symbols even where the study used another organism, and not in the table's order.

Column: mbc-30-3024.nxml--Gene
Caption: actin bundling, actomyosin ring formation and actomyosin contractility, microtubule assembly, cytokinesis, and cell movement (**Table 1**)  Proteins identified in HAX1-targeted IP with MS/MS detection from MCF7 cellsSEPT7SEPT2SEPT8MAP7SEPT5SEPT11CKAP5SHROOM2SEPT10AURKAPCM1
Genes (10): SEPTIN7, MAP7, CKAP5, AURKA, SEPTIN11, SEPTIN5, SEPTIN10, SHROOM2, PCM1, SEPTIN8
